Paper: PMC9938133
Source: Rummagene, which extracts columns of genes from supplementary tables. Genes are given as human symbols even where the study used another organism, and not in the table's order.

Column: 41416_2022_2060_MOESM3_ESM.xlsx-Table_1-Unnamed_9
Caption: expression using meta-analysed expression quantitative loci (eQTL) data derived from subcutaneous adipose (n = **1**)  Supplementary Tables
Genes (175): ADAMTS9, AFF3, AIMP2, AKR1D1, ALDH2, ARPC1A, ASAP3, ATP2A2, ATP5MC1, ATXN2L, B3GALT5, BANK1, BCL2L13, BLTP3A, BMP8A, C2orf69, CADM1, CATSPER2, CCDC121, CHD5, CLEC18A, CMKLR2, CNNM2, CORO6, CPEB4, CREB3L1, CSDE1, CXCR5, CYP2D6, DDX19A, DDX42, DHRS11, DNAJC16, DNALI1, DOCK7, DPY19L1, DYNC1H1, EFEMP2, EIF2S2, EVI5, FBXL18, FBXW8, FGFR1, FRS3, FST, FTO, FUBP1, GALT, GFPT1, GINS1, GLB1L, GLO1, GOLGA2, GOLGA8Q, GSC2, GTF2IRD2, H1-0, HCAR1, HES5, HEY2, HMBS, HROB, HSPH1, IGDCC3, IGF2BP1, IP6K2, ISCA1, ITCH, KDM3A, KLHL6, KRTAP10-10, LHX8, LPAR2, LRRC28, LUC7L, MAK16, MAP6D1, MAST4, MDH2, MFAP2, MINAR1, MSRA, MST1R, MTOR, MYBPC3, MYOT, NBPF1, NCR3LG1, NEGR1, NHLRC1, NKTR, NSFL1C, NT5DC2, NTHL1, NUCKS1, NUDCD3, OGFOD1, PCDHA3, PCDHGA2, PCED1A, PCYT1A, PDCD11, PIAS2, PIK3C3, PJA2, PPFIA3, PPP1R13B, PRMT6, PRMT7, PRPH, PRRC2C, PTCHD3, PTPRG, PTPRZ1, PVRIG, RAP1B, RDH10, RGS7BP, RMC1, RPGRIP1L, RRAGD, RSF1, SAE1, SCAMP1, SCAP, SELENBP1, SELENOM, SERPINC1, SETD5, SHTN1, SLC17A4, SLC22A12, SLC25A11, SLC25A12, SLC25A38, SLC35E2B, SLIT1, SMLR1, SNAPC3, SNUPN, SOX18, SP1, SP140, SPEG, SPOCD1, STK24, STMN4, STYX, SVBP, TAAR6, TBX15, TKT, TM4SF19, TMEM126B, TMEM259, TRIM47, TRMO, TSPAN18, TTC12, USP3, VCL, WDR55, WFDC3, YJEFN3, YWHAB, YWHAZ, ZBTB47, ZBTB7A, ZBTB7B, ZNF362, ZNF664, ZNF668, ZNF704, ZNF747, ZSWIM7

Column: 41416_2022_2060_MOESM3_ESM.xlsx-Table_1-Unnamed_11
Caption: expression using meta-analysed expression quantitative loci (eQTL) data derived from subcutaneous adipose (n = **1**)  Supplementary Tables
Genes (172): ACAP2, ADARB1, AGMAT, ANKRD26, ANKRD6, ANKS1A, ANKS6, AP1S1, ARL6IP4, AS3MT, ATP13A2, BID, BMPER, C1QTNF4, C1orf50, C3orf18, C6orf62, CADM1, CADPS, CADPS2, CATSPERZ, CDK3, CDK5RAP3, CENPE, CIAO2A, CNNM2, CORO6, CPEB4, CPSF6, CSPG5, CTU2, DCAF7, DEPDC5, DHRS11, DNAJA4, DOC2A, DSCAM, DUSP26, ECE2, EEF1B2, ENTPD6, ERBIN, ETF1, EVI5, EXOG, EXOSC6, FAM186A, FAM86B1, FARP1, FBXL17, FBXL18, FGFR1, FRAT2, FREM1, FRS3, FTO, GAS1, GCAT, GDAP2, GFPT1, GFRA1, GIPC2, GLO1, GLYCTK, GSS, HAPLN4, HARS1, HEY2, HMBS, HMGB1, HSD17B12, ID4, IFT56, INA, IP6K2, KCNK3, KDM3A, KLF16, KLHL21, KLHL6, L1TD1, L3MBTL3, LCMT2, LRRC53, LUZP1, MAP2K1, MAPKAPK5, MED23, MEN1, MTOR, NBPF1, NCOR1, NECTIN1, NEGR1, NFATC2IP, NFATC3, NUDCD3, OGFOD1, OPRL1, OTUD7A, PCDHGA3, PDIA2, PGPEP1L, PIAS2, PIAS4, PINX1, PLCD4, PLEKHA7, PM20D1, POM121C, PRICKLE2, PRKCD, PRMT6, PRRC2C, PTPRA, PTPRN, RHEBL1, RIT2, RLF, RMC1, RPAIN, RPS2, S100PBP, SCAMP1, SETD5, SF3A3, SGTB, SIL1, SIRPA, SLC25A12, SLC27A4, SLC35E2B, SLC9C2, SNX18, SNX21, SP1, SP2, STAU2, STYX, SYCP1, TAOK3, TARS2, TBC1D8, TCTN1, TMEM143, TMUB2, TPRG1L, TRAF3, TRIM35, TRIP12, TRMT61A, TRPC4AP, TSKU, TTC12, TYW5, UBE2R2, UBXN7, ULK3, VCL, WBP2NL, YWHAB, YWHAG, YWHAZ, ZBTB10, ZBTB7B, ZC3H4, ZDHHC8, ZKSCAN5, ZNF12, ZNF362, ZNF646, ZNF662

Column: 41416_2022_2060_MOESM3_ESM.xlsx-Table_2-Unnamed_8
Caption: expression using meta-analysed expression quantitative loci (eQTL) data derived from subcutaneous adipose (n = **1**)  Supplementary Tables
Genes (93): ACP2, ADCY3, ADCY9, ADSL, AHNAK, AKR1D1, ALDH16A1, ANKRD36C, ASIC1, BBS9, BCL7C, BTN3A2, CACNG4, CADM2, CCDC12, CERT1, CLDN23, CMIP, CMTM3, CPNE4, CYLD, DAP3, DNAJC16, EBF2, EFEMP2, EHF, EID3, EPS15, EPSTI1, ERCC8, ETAA1, EXOG, FBXW8, FGFR1, FLOT1, FREM3, FRS3, FUBP1, GAL, GATAD2A, GPR63, HCRTR2, HOXB3, IGF2BP3, IMMP2L, IQCH, ISG20, KIF18A, KLF2, LHX8, LMX1B, LRPPRC, MAST4, MCRS1, MDK, MLXIP, MOV10, MYO19, NDST2, NEGR1, NFATC1, NKX2-2, NOTCH4, PIK3C3, PLA2G15, PLA2R1, PM20D1, PTBP2, RAD9A, RBBP6, RERE, RIN3, RMC1, SAE1, SANBR, SAT2, SEC23IP, SLC25A17, SLC38A10, SRR, SULT1A2, SUPV3L1, TM6SF2, TMEM161B, TRAF3, TTLL13, USP37, VGLL4, ZCWPW1, ZNF19, ZNF391, ZNF652, ZRANB1

Column: 41416_2022_2060_MOESM3_ESM.xlsx-Table_2-Unnamed_10
Caption: expression using meta-analysed expression quantitative loci (eQTL) data derived from subcutaneous adipose (n = **1**)  Supplementary Tables
Genes (80): ADCY3, AGMAT, ANGPTL2, ARHGEF2, BAG6, BBS9, BCO1, BRD2, BST2, BTN3A3, C1QTNF4, CADM2, CAMKMT, CD59, CNOT9, COL21A1, CRLF3, CTBP2, DHRS11, DHX30, ELAVL4, ERBIN, ETAA1, EXOG, EXOSC6, FBLN5, FGFR1, FRS3, FUT9, GCN1, GNGT2, GPNMB, GYPA, HYAL3, IFT56, IGF1, KCTD9, KSR2, LMBR1L, LRRC53, MEN1, METTL15, MLXIP, MRTFA, NDN, NEGR1, NTN5, NXT1, PACSIN3, PARD6G, PIK3C3, PM20D1, POC5, POLR2A, PPP6R3, PRKCA, PRSS16, RAD9A, RBBP6, RBMS1, RHCG, RMC1, SCRN2, SEC23IP, SIPA1L2, SKOR1, SLC22A8, SLC7A6, SLC9A5, SMG6, SPDYE2, SULT1A1, TMEM127, TMEM38A, TRAF3, VGLL4, ZC3H4, ZCWPW1, ZNF14, ZNF768
